Paper: PMC7093549 (part 1 of 6)
Gene lists read by software from the paper's tables and supplementary files (Rummagene). Names were converted to human gene symbols, whatever the organism studied; row order is not kept.

Column: 41598_2020_62279_MOESM2_ESM.xlsx-ST2-Supplementary_Table_2_Gene_sets_analyzed_in_this_study
Caption: Supplementary Dataset
Genes (91): ABCB1, ABCC2, ABCC4, ABCG2, AKR1C3, AKT3, ALDH1A1, ALDH3A1, AR, ATM, BARD1, BRCA1, BRCA2, CBR1, CBR3, CCNK, CDH1, CYP19A1, CYP1A1, CYP1B1, CYP2A6, CYP2B6, CYP2C19, CYP2C8, CYP2D6, CYP3A4, DPYD, E2F7, ECT2L, EDN1, EPHA5, ERBB2, ERBB3, ERBB4, ERCC1, ERCC2, ESR1, ESR2, FCGR2A, FCGR3A, FGF3, FGF4, FGFR1, FGFR2, FGFR4, FOXO1, GATA3, GNL3, GSTP1, HMMR, INPP4B, INSR, IRS1, JAK2, MAP4K4, MDM4, NCOA1, NF2, NOS1, NOS3, NOTCH1, NOTCH2, NQO1, NQO2, NTRK3, PDPK1, PERP, PIGB, PIK3CA, PIK3CB, PIK3R1, PIK3R2, PPP2R5D, PTEN, RNF8, RRAS2, RRM1, SLC22A16, SLC29A1, SLCO1B1, SOD2, TNFRSF11B, TNFSF11, TOP2A, TP53, TP53AIP1, TUBB1, UGT1A4, VEGFA, XRCC1, ZNF423

Column: 41598_2020_62279_MOESM2_ESM.xlsx-ST2-Unnamed_2
Caption: Supplementary Dataset
Genes (86): ACVR2A, AKT1, AP1S1, APC, AR, ARID1A, ARID5B, ATM, ATR, B2M, BARD1, BLM, BRCA1, BRCA2, BRIP1, BUB1B, CASP8, CBFB, CCAR1, CCND1, CD3G, CDH1, CDKN1B, CDKN2A, CHD4, CHEK2, COL7A1, CTCF, CTNNB1, DOCK8, EP300, EPCAM, ERBB2, FANCA, FANCC, FANCM, FBXW7, FLVCR1, FOXA1, GATA3, GJB2, GPS2, HCFC2, KMT2C, KRAS, LARP7, LATS1, MAP2K4, MAP3K1, MAX, MORC4, MUTYH, NCOR1, NF1, NIPBL, PALB2, PIK3CA, PIK3R1, PIK3R3, PMS2, POLE, POT1, PPP2R1A, PRDM9, PRRG1, PTCH1, PTEN, PTPN11, PTPRD, RAD51C, RASA1, RB1, RECQL, RET, RNF43, RPL22, RPL5, RUNX1, SETBP1, SF3B1, SPOP, TAF1, TBX3, TP53, UROD, ZC3H13

Column: 41598_2020_62279_MOESM2_ESM.xlsx-ST2-Unnamed_4
Caption: Supplementary Dataset
Genes (85): ABL1, AKT1, ARID1A, ATF2, ATM, ATR, BCL2, BLM, CARM1, CBL, CCN2, CCND1, CDC42, CDH1, CDH2, CDK2, CDK4, CITED2, CREBBP, CS, CTNNB1, CXCL8, DMC1, EGF, EGFR, EP300, ERBB2, ERBB3, ERBB4, ESR1, FGF2, FOS, FYN, GRB2, H2AX, HMGB1, IGF1, IL1B, IL6, INS, IRF1, JUN, KAT2B, LCK, LEP, MAPK1, MAPK14, MAPK8, MED1, MLH1, MMP2, MMP9, MRE11, NBN, NCOA1, NCOA2, NCOA6, NFKB1, NR3C1, NRIP1, PIK3CA, PLCG1, PPARA, PPARGC1A, RAC1, RAC3, RAD51, RAD51C, RBBP8, RELA, RPA1, RPA3, SERPINE1, SMARCB1, SMARCE1, SRA1, SRC, STAT3, TGFB1, TIMP1, TOP3A, TP53, VEGFA, WWTR1, YAP1

Column: 41598_2020_62279_MOESM2_ESM.xlsx-ST2-Unnamed_6
Caption: Supplementary Dataset
Genes (118): ACTG1, ACTL6B, ACVR1B, ADAMTS6, AFDN, AFF2, AGTR2, AKT2, AQP12A, ARHGAP35, ARID1B, ARID2, ASXL1, ATAD2, ATRX, AXIN1, BAP1, BCOR, BRAF, CASZ1, CBLB, CCND3, CCNE1, CCNI, CDK6, CDKN2B, CIC, CLEC19A, CNOT3, CTNNA1, CTSS, CUX1, DCAF4L2, DCTD, DNMT3A, ERCC4, EXOC2, EXT2, FBXO32, FOXO3, FOXP1, FRMPD2, GAL3ST1, GNAS, GPR32, GPRIN2, GRIA2, H3C2, HLA-DRB1, HRAS, HRNR, IGF1R, IRAK4, IRS4, ITCH, KCNN3, KDM6A, KMT2A, KMT2D, LGALS1, LRIG2, MAP3K13, MDM2, MED23, MEN1, MSH2, MST1, MYB, MYC, NADK, NBL1, NCOA3, NEK2, NRAS, OR2D2, OR6A2, OR9A2, PARP4, PAX2, PBRM1, PDGFRA, PHF6, PIK3C3, POLR1G, PPM1L, PRDM1, PREX2, PTGFR, PTPN22, RAB42, RBMX, RHBG, RHOA, RO60, RPGR, RYR2, SEPTIN9, SETD2, SMAD3, SMAD4, SMARCA4, SMARCD1, SPEN, STAG2, STK11, TBL1XR1, TCP11, TET2, TRAF5, USH2A, USP9X, VMA12, XBP1, ZFP36L1, ZMYM3, ZNF217, ZNF28, ZNF362

Column: 41598_2020_62279_MOESM2_ESM.xlsx-ST2-Unnamed_8
Caption: Supplementary Dataset
Genes (176): AAAS, AANAT, ABCD3, ABHD5, AIRE, ALDH3A2, ALOX5, ARL13B, ARX, ATP13A2, ATP7B, AVP, B4GALT7, BAAT, BBS1, BBS10, BBS12, BBS2, BBS4, BBS5, BBS7, BCS1L, BDNF, BEAN1, BEST1, BLOC1S3, BSND, CACNB2, CC2D2A, CD46, CFH, CHAT, CHRND, CHRNE, CHST14, CLCNKA, CLCNKB, CLRN1, CNNM4, COL4A4, COL4A5, CRLF1, CTSC, DCAF17, DGUOK, DHCR7, DLX3, EDN3, EPHX1, EVC, EYA1, FAM20C, FBN1, FGD1, FLNB, FOXG1, FRAS1, FST, FTL, GDF6, GDNF, GLE1, GLUD1, GP1BA, GP9, GPD1L, HCN4, HMX1, HPS1, HPS3, HPS4, HPS5, HPS6, HYLS1, IQCB1, KCNA1, KCNE1, KCNE2, KCNE3, KCNH2, KCNJ1, KCNJ10, KCNJ2, KCNQ1, LMX1B, LPIN2, LRP4, LRP5, LYST, MAOA, MBTPS2, MECP2, MGP, MID1, MKKS, MKS1, MLPH, MPV17, MUSK, MYO7A, NDUFA2, NDUFS4, NDUFS7, NDUFS8, NDUFV1, NHS, NPHS1, NPHS2, NR2E3, OBSL1, PER2, PEX1, PEX10, PEX13, PEX14, PEX16, PEX19, PEX2, PEX3, PITX2, PLOD1, POLA1, POLR1C, POLR1D, POR, PQBP1, PRKAG2, PROK2, RAB3GAP1, RAB3GAP2, RAI1, RAPSN, RBM28, RFXAP, RNASEH2B, RNASEH2C, RPGRIP1L, SCARB2, SCN3B, SCN4B, SCNN1B, SCNN1G, SH3PXD2B, SHANK3, SHROOM4, SIL1, SIX5, SLC12A3, SLC16A2, SLC25A15, SLC26A4, SLC27A4, SLC2A10, SLC39A13, SLC6A8, SNAP29, SNRPN, SNTA1, SPINK5, SUCLA2, SUCLG1, SURF1, TBCE, TBX1, TBX15, TBX4, TBX5, TCOF1, TMEM67, TREX1, TSPYL1, USH1C, USH1G, WDPCP, WFS1, XK

Column: 41598_2020_62279_MOESM2_ESM.xlsx-ST3-Supplementary_Table_3_Ratio_of_genomic_alterations_per_sample_per_intrinsic_molecular_subtype; 41598_2020_62279_MOESM2_ESM.xlsx-ST4-Supplementary_Table_4_Number_of_individuals_with_puntual_mutations_in_all_studied_genes_N_230_per_intrinsic_molecular_subtype; 41598_2020_62279_MOESM2_ESM.xlsx-ST5-Supplementary_Table_5_Number_of_individuals_with_copy_number_variants_CNV_in_all_studied_genes_N_230_per_intrinsic_molecular_subtype; 41598_2020_62279_MOESM2_ESM.xlsx-ST6-Supplementary_Table_6_Number_of_individuals_with_mRNA_upregulation_and_downregulation_in_all_studied_genes_N_230_per_intrinsic_molecular_subtype; 41598_2020_62279_MOESM2_ESM.xlsx-ST9-Supplementary_Table_9_Number_of_individuals_with_puntual_mutations_in_all_studied_genes_N_230_per_tumor_stage; and 4 more
Caption: Supplementary Dataset
Genes (230): ABCB1, ABCC2, ABCC4, ABCG2, ABL1, ACVR2A, AKR1C3, AKT1, AKT3, ALDH1A1, ALDH3A1, AP1S1, APC, AR, ARID1A, ARID5B, ATF2, ATM, ATR, B2M, BARD1, BCL2, BLM, BRCA1, BRCA2, BRIP1, BUB1B, CARM1, CASP8, CBFB, CBL, CBR1, CBR3, CCAR1, CCN2, CCND1, CCNK, CD3G, CDC42, CDH1, CDH2, CDK2, CDK4, CDKN1B, CDKN2A, CHD4, CHEK2, CITED2, COL7A1, CREBBP, CTCF, CTNNB1, CXCL8, CYP19A1, CYP1A1, CYP1B1, CYP2A6, CYP2B6, CYP2C19, CYP2C8, CYP2D6, CYP3A4, DMC1, DOCK8, DPYD, E2F7, ECT2L, EDN1, EGF, EGFR, EP300, EPCAM, EPHA5, ERBB2, ERBB3, ERBB4, ERCC1, ERCC2, ESR1, ESR2, FANCA, FANCC, FANCM, FBXW7, FCGR2A, FCGR3A, FGF2, FGF3, FGF4, FGFR1, FGFR2, FGFR4, FOS, FOXA1, FOXO1, FYN, GATA3, GJB2, GNL3, GPS2, GRB2, GSTP1, H2AX, HCFC2, HMGB1, HMMR, IGF1, IL1B, IL6, INPP4B, INS, INSR, IRF1, IRS1, JAK2, JUN, KAT2B, KMT2C, KRAS, LARP7, LATS1, LCK, LEP, MAP2K4, MAP3K1, MAP4K4, MAPK1, MAPK14, MAPK8, MAX, MDM4, MED1, MLH1, MMP2, MMP9, MORC4, MRE11, MUTYH, NBN, NCOA1, NCOA2, NCOA6, NCOR1, NF1, NF2, NFKB1, NIPBL, NOS1, NOS3, NOTCH1, NOTCH2, NQO1, NQO2, NR3C1, NRIP1, NTRK3, PALB2, PDPK1, PERP, PIGB, PIK3CA, PIK3CB, PIK3R1, PIK3R2, PIK3R3, PLCG1, PMS2, POLE, POT1, PPARA, PPARGC1A, PPP2R1A, PPP2R5D, PRDM9, PRRG1, PTCH1, PTEN, PTPN11, PTPRD, RAC1, RAC3, RAD51, RAD51C, RASA1, RB1, RBBP8, RECQL, RELA, RET, RNF43, RNF8, RPA1, RPA3, RPL22, RPL5, RRAS2, RRM1, RUNX1, SERPINE1, SETBP1, SF3B1, SLC22A16, SLC29A1, SLCO1B1, SMARCB1, SMARCE1, SOD2, SPOP, SRA1, SRC, STAT3, TAF1, TBX3, TGFB1, TIMP1, TNFRSF11B, TNFSF11, TOP2A, TOP3A, TP53, TP53AIP1, TUBB1, UGT1A4, UROD, VEGFA, WWTR1, XRCC1, YAP1, ZC3H13, ZNF423

Column: 41598_2020_62279_MOESM2_ESM.xlsx-ST8-Supplementary_Table_8_Ratio_of_genomic_alteration_per_sample_and_tumor_stage
Caption: Supplementary Dataset
Genes (229): AADAT, ABCB1, ABCC2, ABCC4, ABCG2, ABL1, ACVR2A, AKR1C3, AKT1, AKT3, ALDH1A1, ALDH3A1, AP1S1, APC, AR, ARID1A, ARID5B, ATF2, ATM, ATR, B2M, BARD1, BCL2, BLM, BRCA1, BRCA2, BRIP1, BUB1B, CARM1, CASP8, CBFB, CBL, CBR1, CBR3, CCAR1, CCN2, CCND1, CCNK, CD3G, CDC42, CDH1, CDH2, CDK2, CDK4, CDKN1B, CDKN2A, CHD4, CHEK2, CITED2, COL7A1, CREBBP, CTCF, CTNNB1, CXCL8, CYP19A1, CYP1A1, CYP1B1, CYP2A6, CYP2B6, CYP2C19, CYP2C8, CYP2D6, CYP3A4, DMC1, DOCK8, DPYD, E2F7, ECT2L, EDN1, EGF, EGFR, EP300, EPCAM, EPHA5, ERBB2, ERBB3, ERBB4, ERCC1, ERCC2, ESR1, ESR2, FANCA, FANCC, FANCM, FBXW7, FCGR2A, FCGR3A, FGF2, FGF3, FGF4, FGFR1, FGFR2, FGFR4, FOS, FOXA1, FOXO1, FYN, GATA3, GJB2, GNL3, GPS2, GRB2, GSTP1, H2AX, HCFC2, HMGB1, HMMR, IGF1, IL1B, IL6, INPP4B, INS, INSR, IRF1, IRS1, JAK2, JUN, KMT2C, KRAS, LARP7, LATS1, LCK, LEP, MAP2K4, MAP3K1, MAP4K4, MAPK1, MAPK14, MAPK8, MAX, MDM4, MED1, MLH1, MMP2, MMP9, MORC4, MRE11, MUTYH, NBN, NCOA1, NCOA2, NCOA6, NCOR1, NF1, NF2, NFKB1, NIPBL, NOS1, NOS3, NOTCH1, NOTCH2, NQO1, NQO2, NR3C1, NRIP1, NTRK3, PALB2, PDPK1, PERP, PIGB, PIK3CA, PIK3CB, PIK3R1, PIK3R2, PIK3R3, PLCG1, PMS2, POLE, POT1, PPARA, PPARGC1A, PPP2R1A, PPP2R5D, PRDM9, PRRG1, PTCH1, PTEN, PTPN11, PTPRD, RAC1, RAC3, RAD51, RAD51C, RASA1, RB1, RBBP8, RECQL, RELA, RET, RNF43, RNF8, RPA1, RPA3, RPL22, RPL5, RRAS2, RRM1, RUNX1, SERPINE1, SETBP1, SF3B1, SLC22A16, SLC29A1, SLCO1B1, SMARCB1, SMARCE1, SOD2, SPOP, SRA1, SRC, STAT3, TAF1, TBX3, TGFB1, TIMP1, TNFRSF11B, TNFSF11, TOP2A, TOP3A, TP53, TP53AIP1, TUBB1, UROD, VEGFA, WWTR1, XRCC1, YAP1, ZC3H13, ZNF423

Column: 41598_2020_62279_MOESM2_ESM.xlsx-ST19-Unnamed_1
Caption: Supplementary Dataset
Genes (348): ABCB1, ABCC2, ABCC4, ABCG2, ABL1, ACTG1, ACTL6B, ACVR1B, ACVR2A, ADAMTS6, AFDN, AFF2, AGTR2, AKR1C3, AKT1, AKT2, AKT3, ALDH1A1, ALDH3A1, AP1S1, APC, AQP12A, AR, ARHGAP35, ARID1A, ARID1B, ARID2, ARID5B, ASXL1, ATAD2, ATF2, ATM, ATR, ATRX, AXIN1, B2M, BAP1, BARD1, BCL2, BCOR, BLM, BRAF, BRCA1, BRCA2, BRIP1, BUB1B, CARM1, CASP8, CASZ1, CBFB, CBL, CBLB, CBR1, CBR3, CCAR1, CCN2, CCND1, CCND3, CCNE1, CCNI, CCNK, CD3G, CDC42, CDH1, CDH2, CDK2, CDK4, CDK6, CDKN1B, CDKN2A, CDKN2B, CHD4, CHEK2, CIC, CITED2, CLEC19A, CNOT3, COL7A1, CREBBP, CTCF, CTNNA1, CTNNB1, CTSS, CUX1, CXCL8, CYP19A1, CYP1A1, CYP1B1, CYP2A6, CYP2B6, CYP2C19, CYP2C8, CYP2D6, CYP3A4, DCAF4L2, DCTD, DMC1, DNMT3A, DOCK8, DPYD, E2F7, ECT2L, EDN1, EGF, EGFR, EP300, EPCAM, EPHA5, ERBB2, ERBB3, ERBB4, ERCC1, ERCC2, ERCC4, ESR1, ESR2, EXOC2, EXT2, FANCA, FANCC, FANCM, FBXO32, FBXW7, FCGR2A, FCGR3A, FGF2, FGF3, FGF4, FGFR1, FGFR2, FGFR4, FOS, FOXA1, FOXO1, FOXO3, FOXP1, FRMPD2, FYN, GAL3ST1, GATA3, GJB2, GNAS, GNL3, GPR32, GPRIN2, GPS2, GRB2, GRIA2, GSTP1, H2AX, H3C2, HCFC2, HLA-DRB1, HMGB1, HMMR, HRAS, HRNR, IGF1, IGF1R, IL1B, IL6, INPP4B, INS, INSR, IRAK4, IRF1, IRS1, IRS4, ITCH, JAK2, JUN, KAT2B, KCNN3, KDM6A, KMT2A, KMT2C, KMT2D, KRAS, LARP7, LATS1, LCK, LEP, LGALS1, LRIG2, MAP2K4, MAP3K1, MAP3K13, MAP4K4, MAPK1, MAPK14, MAPK8, MAX, MDM2, MDM4, MED1, MED23, MEN1, MLH1, MMP2, MMP9, MORC4, MRE11, MSH2, MST1, MUTYH, MYB, MYC, NADK, NBL1, NBN, NCOA1, NCOA2, NCOA3, NCOA6, NCOR1, NEK2, NF1, NF2, NFKB1, NIPBL, NOS1, NOS3, NOTCH1, NOTCH2, NQO1, NQO2, NR3C1, NRAS, NRIP1, NTRK3, OR2D2, OR6A2, OR9A2, PALB2, PARP4, PAX2, PBRM1, PDGFRA, PDPK1, PERP, PHF6, PIGB, PIK3C3, PIK3CA, PIK3CB, PIK3R1, PIK3R2, PIK3R3, PLCG1, PMS2, POLE, POLR1G, POT1, PPARA, PPARGC1A, PPM1L, PPP2R1A, PPP2R5D, PRDM1, PRDM9, PREX2, PRRG1, PTCH1, PTEN, PTGFR, PTPN11, PTPN22, PTPRD, RAB42, RAC1, RAC3, RAD51, RAD51C, RASA1, RB1, RBBP8, RBMX, RECQL, RELA, RET, RHBG, RHOA, RNF43, RNF8, RO60, RPA1, RPA3, RPGR, RPL22, RPL5, RRAS2, RRM1, RUNX1, RYR2, SEPTIN9, SERPINE1, SETBP1, SETD2, SF3B1, SLC22A16, SLC29A1, SLCO1B1, SMAD3, SMAD4, SMARCA4, SMARCB1, SMARCD1, SMARCE1, SOD2, SPEN, SPOP, SRA1, SRC, STAG2, STAT3, STK11, TAF1, TBL1XR1, TBX3, TCP11, TET2, TGFB1, TIMP1, TNFRSF11B, TNFSF11, TOP2A, TOP3A, TP53, TP53AIP1, TRAF5, TUBB1, UGT1A4, UROD, USH2A, USP9X, VEGFA, VMA12, WWTR1, XBP1, XRCC1, YAP1, ZC3H13, ZFP36L1, ZMYM3, ZNF217, ZNF28, ZNF362, ZNF423

Column: 41598_2020_62279_MOESM2_ESM.xlsx-ST21-Supplementary_Table_21_mRNA_and_protein_expression_level_according_to_the_Human_Protein_Atlas_in_normal_tissue_and_breast_cancer_tissue
Caption: Supplementary Dataset
Genes (201): ABCB1, ABCC2, ABCC4, ABCG2, ABL1, ACVR2A, AKR1C3, AKT1, AKT3, ALDH1A1, ALDH3A1, AP1S1, APC, AR, ARID1A, ARID5B, ATF2, ATM, B2M, BARD1, BCL2, BLM, BRCA1, BRIP1, CARM1, CASP8, CBL, CBR1, CBR3, CCAR1, CCND1, CCNK, CD3G, CDC42, CDH1, CDH2, CDK2, CDK4, CDKN1B, CDKN2A, CHD4, CHEK2, CITED2, COL7A1, CREBBP, CTCF, CTNNB1, CXCL8, CYP19A1, CYP1A1, CYP1B1, CYP2A6, CYP2B6, CYP2C19, CYP2C8, CYP2D6, CYP3A4, DMC1, DOCK8, DPYD, EDN1, EGFR, EP300, EPCAM, ERBB2, ERBB3, ERBB4, ERCC1, ERCC2, ESR1, ESR2, FANCC, FBXW7, FCGR2A, FCGR3A, FGF2, FGF3, FGFR1, FGFR2, FGFR4, FOS, FOXA1, FOXO1, FYN, GATA3, GJB2, GNL3, GPS2, GRB2, GSTP1, H2AX, HCFC2, HMGB1, HMMR, IGF1, IL6, INPP4B, INS, INSR, IRF1, IRS1, JAK2, JUN, KAT2B, KRAS, LARP7, LATS1, LCK, LEP, MAP2K4, MAP3K1, MAP4K4, MAPK1, MAPK14, MAPK8, MAX, MDM4, MED1, MLH1, MMP2, MMP9, MORC4, MRE11, MUTYH, NBN, NCOA1, NCOA6, NCOR1, NF1, NF2, NFKB1, NIPBL, NOS1, NOS3, NOTCH1, NOTCH2, NQO1, NQO2, NR3C1, NRIP1, NTRK3, PALB2, PDPK1, PERP, PIGB, PIK3CA, PIK3CB, PIK3R1, PIK3R2, PIK3R3, PLCG1, PMS2, PPARA, PPP2R5D, PTCH1, PTEN, PTPN11, PTPRD, RAC1, RAC3, RAD51, RASA1, RB1, RBBP8, RECQL, RELA, RET, RNF43, RNF8, RPA1, RPA3, RPL5, RRAS2, RRM1, RUNX1, SERPINE1, SETBP1, SF3B1, SLC22A16, SLC29A1, SLCO1B1, SMARCB1, SMARCE1, SRA1, SRC, STAT3, TAF1, TGFB1, TIMP1, TNFRSF11B, TNFSF11, TOP2A, TP53, TP53AIP1, TUBB1, UROD, VEGFA, WWTR1, XRCC1, YAP1, ZC3H13

Column: 41598_2020_62279_MOESM2_ESM.xlsx-ST21-Unnamed_1
Caption: Supplementary Dataset
Genes (202): ABCB1, ABCC2, ABCC4, ABCG2, ABL1, ACVR2A, AKR1C3, AKT1, AKT3, ALDH1A1, ALDH3A1, AP1S1, APC, AR, ARID1A, ARID5B, ATF2, ATM, B2M, BARD1, BCL2, BLM, BRCA1, BRIP1, CARM1, CASP8, CBL, CBR1, CBR3, CCAR1, CCND1, CCNK, CD3G, CDC42, CDH1, CDH2, CDK2, CDK4, CDKN1B, CDKN2A, CHD4, CHEK2, CITED2, COL7A1, CREBBP, CTCF, CTNNB1, CXCL8, CYP19A1, CYP1A1, CYP1B1, CYP2A6, CYP2B6, CYP2C19, CYP2C8, CYP2D6, CYP3A4, DMC1, DOCK8, DPYD, EDN1, EGFR, EP300, EPCAM, ERBB2, ERBB3, ERBB4, ERCC1, ERCC2, ESR1, ESR2, FANCC, FBXW7, FCGR2A, FCGR3A, FGF2, FGF3, FGFR1, FGFR2, FGFR4, FOS, FOXA1, FOXO1, FYN, GATA3, GJB2, GNL3, GPS2, GRB2, GSTP1, H2AX, HCFC2, HMGB1, HMMR, IGF1, IL6, INPP4B, INS, INSR, IRF1, IRS1, JAK2, JUN, KAT2B, KRAS, LARP7, LATS1, LCK, LEP, MAP2K4, MAP3K1, MAP4K4, MAPK1, MAPK14, MAPK8, MAX, MDM4, MED1, MLH1, MMP2, MMP9, MORC4, MRE11, MUTYH, NBN, NCOA1, NCOA6, NCOR1, NF1, NF2, NFKB1, NIPBL, NOS1, NOS3, NOTCH1, NOTCH2, NQO1, NQO2, NR3C1, NRIP1, NTRK3, PALB2, PDPK1, PERP, PIGB, PIK3CA, PIK3CB, PIK3R1, PIK3R2, PIK3R3, PLCG1, PMS2, PPARA, PPP2R5D, PTCH1, PTEN, PTPN11, PTPRD, RAC1, RAC3, RAD51, RASA1, RB1, RBBP8, RECQL, RELA, RET, RNF43, RNF8, RPA1, RPA3, RPL5, RRAS2, RRM1, RUNX1, SERPINE1, SETBP1, SF3B1, SLC22A16, SLC29A1, SLCO1B1, SMARCB1, SMARCE1, SOD2, SRA1, SRC, STAT3, TAF1, TGFB1, TIMP1, TNFRSF11B, TNFSF11, TOP2A, TP53, TP53AIP1, TUBB1, UROD, VEGFA, WWTR1, XRCC1, YAP1, ZC3H13

Column: 41598_2020_62279_MOESM2_ESM.xlsx-ST22-Supplementary_Table_22_Map_of_dependencies_of_227_genes_per_BC_cell_line_and_molecular_subtypes_according_to_DEMETER2
Caption: Supplementary Dataset
Genes (227): ABCB1, ABCC2, ABCC4, ABCG2, ABL1, ACVR2A, AKR1C3, AKT1, AKT3, ALDH1A1, ALDH3A1, AP1S1, APC, AR, ARID1A, ARID5B, ATF2, ATM, ATR, B2M, BARD1, BCL2, BLM, BRCA1, BRCA2, BRIP1, BUB1B, CARM1, CASP8, CBFB, CBL, CBR1, CBR3, CCAR1, CCND1, CCNK, CD3G, CDC42, CDH1, CDH2, CDK2, CDK4, CDKN1B, CDKN2A, CHD4, CHEK2, CITED2, COL7A1, CREBBP, CTCF, CTNNB1, CXCL8, CYP19A1, CYP1A1, CYP1B1, CYP2A6, CYP2B6, CYP2C19, CYP2C8, CYP2D6, CYP3A4, DMC1, DOCK8, DPYD, E2F7, EDN1, EGF, EGFR, EP300, EPCAM, EPHA5, ERBB2, ERBB3, ERBB4, ERCC1, ERCC2, ESR1, ESR2, FANCA, FANCC, FANCM, FBXW7, FCGR2A, FCGR3A, FGF2, FGF3, FGF4, FGFR1, FGFR2, FGFR4, FOS, FOXA1, FOXO1, FYN, GATA3, GJB2, GNL3, GPS2, GRB2, GSTP1, H2AX, HCFC2, HMGB1, HMMR, IGF1, IL1B, IL6, INPP4B, INS, INSR, IRF1, IRS1, JAK2, JUN, KAT2B, KMT2C, KRAS, LARP7, LATS1, LCK, LEP, MAP2K4, MAP3K1, MAP4K4, MAPK1, MAPK14, MAPK8, MAX, MDM4, MED1, MLH1, MMP2, MMP9, MORC4, MRE11, MUTYH, NBN, NCOA1, NCOA2, NCOA6, NCOR1, NF1, NF2, NFKB1, NIPBL, NOS1, NOS3, NOTCH1, NOTCH2, NQO1, NQO2, NR3C1, NRIP1, NTRK3, PALB2, PDPK1, PERP, PIGB, PIK3CA, PIK3CB, PIK3R1, PIK3R2, PIK3R3, PLCG1, PMS2, POLE, POT1, PPARA, PPARGC1A, PPP2R1A, PPP2R5D, PRDM9, PRRG1, PTCH1, PTEN, PTPN11, PTPRD, RAC1, RAC3, RAD51, RAD51C, RASA1, RB1, RBBP8, RECQL, RELA, RET, RNF43, RNF8, RPA1, RPA3, RPL22, RPL5, RRAS2, RRM1, RUNX1, SERPINE1, SETBP1, SF3B1, SLC22A16, SLC29A1, SLCO1B1, SMARCB1, SMARCE1, SOD2, SPOP, SRC, STAT3, TAF1, TBX3, TGFB1, TIMP1, TNFRSF11B, TNFSF11, TOP2A, TOP3A, TP53, TP53AIP1, TUBB1, UGT1A4, UROD, VEGFA, WWTR1, XRCC1, YAP1, ZC3H13, ZNF423

Column: 41598_2020_62279_MOESM2_ESM.xlsx-ST24-Unnamed_2; 41598_2020_62279_MOESM2_ESM.xlsx-ST25-Supplementary_Table_25_Gene_lists_of_immunology_kinomes_cell_cycle_DNA_repair_RBPs_BC_driver_genes_other_cancer_driver_genes_oncogenes_and_TSGs
Caption: Supplementary Dataset
Genes (139): ABL1, AKT1, AKT3, AP1S1, AR, ARID1A, ATM, ATR, BARD1, BCL2, BLM, BRCA1, BRCA2, BRIP1, BUB1B, CARM1, CASP8, CCND1, CCNK, CDC42, CDH1, CDH2, CDK2, CDK4, CDKN1B, CDKN2A, CHEK2, CREBBP, CTCF, CTNNB1, CXCL8, CYP2D6, EGF, EGFR, EP300, EPCAM, ERBB2, ERBB3, ERCC1, ERCC2, ESR1, FCGR2A, FCGR3A, FGF3, FGF4, FGFR1, FGFR2, FOS, FOXA1, FYN, GATA3, GJB2, GRB2, GSTP1, HCFC2, HMGB1, IGF1, IL6, INPP4B, INS, IRF1, IRS1, JAK2, JUN, KAT2B, KMT2C, KRAS, LARP7, LCK, MAP2K4, MAP3K1, MAPK1, MAPK14, MAPK8, MAX, MDM4, MED1, MLH1, MORC4, MRE11, NBN, NCOA2, NCOA6, NCOR1, NF1, NF2, NFKB1, NIPBL, NOTCH1, NOTCH2, NQO2, PALB2, PDPK1, PERP, PIGB, PIK3CA, PIK3R1, PIK3R2, PIK3R3, PLCG1, PMS2, POLE, PPARA, PPP2R1A, PPP2R5D, PTEN, PTPN11, RAC1, RAC3, RAD51, RAD51C, RB1, RBBP8, RECQL, RELA, RNF43, RNF8, RPA1, RPA3, RPL5, RRM1, SERPINE1, SF3B1, SMARCE1, SOD1, SPOP, SRC, STAT3, TGFB1, TNFRSF11B, TOP2A, TOP3A, TP53, TUBB1, VEGFA, WWTR1, XRCC1, YAP1, ZC3H13

Column: 41598_2020_62279_MOESM2_ESM.xlsx-ST25-Unnamed_1
Caption: Supplementary Dataset
Genes (1249): A3GALT2, AAAS, AARS1, AATF, ABCC2, ABCC9, ABHD8, ABT1, ACAD9, ACP5, ACSBG2, ACSM5, ACTC1, ACTG1, ACTL6A, ACTR1B, ACY1, ADAMTS17, ADGRF5, ADGRG4, ADGRL2, ADM5, ADO, AGAP6, AGO4, AGXT, AHSP, AIDA, AK6, AKT3, ALB, ALDH3B2, ALDH7A1, ALDOC, ALG10B, ALG11, ALG2, AMZ2, ANAPC2, ANAPC4, ANAPC5, ANG, ANKLE2, ANKRD30B, ANKRD36, ANP32E, AOAH, AP1S3, AP2S1, AP5B1, APCS, APH1A, APLNR, APMAP, APOBEC2, APOE, APOL6, APOO, AQP3, ARFGEF1, ARHGAP11B, ARHGAP21, ARHGEF18, ARID2, ARIH1, ARL2, ARMC7, ASB16, ASH2L, ASPDH, ATF1, ATF4, ATL2, ATP11B, ATP2A1, ATP5PF, ATP6V0C, ATP6V0E1, ATP6V1G1, ATP6V1G3, ATRAID, ATXN2L, ATXN7L2, AURKA, AURKB, AVEN, AVPR2, B2M, B3GALT4, B3GAT3, BAIAP2, BAIAP3, BANK1, BARHL2, BCCIP, BCL10, BCL2L12, BCORL1, BECN1, BIRC5, BLCAP, BMP8A, BPIFC, BPTF, BRAF, BRD4, BRMS1L, BUD23, BUD31, C11orf21, C12orf56, C15orf40, C18orf21, C19orf25, C2CD4A, C5orf47, C5orf52, C6orf136, C6orf52, C9orf153, C9orf57, CA12, CA9, CACYBP, CALCRL, CALHM2, CALN1, CALR, CAPN11, CAPN8, CAPZA3, CARD16, CASP2, CASP7, CASP8, CATSPERG, CAVIN3, CCDC28A, CCDC77, CCDC93, CCKAR, CCL24, CCL25, CCL27, CCNA2, CCNB3, CCNDBP1, CCNE1, CCP110, CCRL2, CCT4, CD14, CD4, CD58, CD69, CDC14B, CDC20, CDC23, CDC37, CDC42EP5, CDC45, CDC7, CDC73, CDCA2, CDCA8, CDCP2, CDHR1, CDIPT, CDK11B, CDK20, CDK3, CDK7, CDK9, CDKN2AIP, CDYL, CELF5, CENATAC, CENPC, CENPF, CENPH, CENPI, CENPN, CENPQ, CENPW, CEP95, CERS2, CETN1, CFAP298, CFAP73, CFAP92, CFDP1, CHCHD4, CHCHD7, CHMP7, CHP2, CHST15, CIAO2B, CILP, CKMT1B, CLDN22, CLPSL2, CMC4, CMTM6, CNP, CNTD1, COCH, COG8, COL17A1, COL18A1, COL23A1, COL25A1, COL5A1, COLEC12, COMTD1, COPB2, COPZ1, COQ4, COQ9, CORO1C, COX20, CPSF4, CPSF7, CPXM2, CR2, CRCP, CRKL, CRMP1, CRTC1, CRTC3, CSNK2B, CST4, CTBP1, CTCF, CTDP1, CTDSP2, CTNNA1, CUL5, CUX1, CWC15, CWC22, CXCL1, CXCR6, CXXC1, CYB5D1, CYP2A7, CYP4F11, CYP4F2, CYTH1, CYTH3, DAAM2, DAB1, DAD1, DARS1, DBN1, DBR1, DCTN5, DDX20, DDX49, DDX56, DEFA4, DEFB108B, DEK, DHH, DHRS4L2, DHX15, DHX38, DMAC1, DNAAF9, DNAJB6, DNAJB8, DNASE1L3, DNTTIP2, DOC2A, DOHH, DOK7, DPAGT1, DPM2, DRICH1, DSC2, DSG2, DTNBP1, DTYMK, DUT, DYNC1I2, DYNLL1, DYRK1A, E2F1, EBI3, ECHDC3, EEA1, EEF1B2, EEF2, EIF1AX, EIF2B1, EIF2B2, EIF2B5, EIF2S1, EIF2S2, EIF2S3, EIF3B, EIF3D, EIF3E, EIF3L, EIF4A3, EIF4H, EIF5, EIF5A2, EIF5AL1, EIF6, ELAVL1, ELMO3, ELOA, ELOF1, ELOVL6, ELP1, ELP2, ELP3, ELP4, ELP5, ELP6, EPHA3, EPS15L1, EQTN, ERBIN, ERH, ERMP1, ESD, ETV1, EVPL, EXOG, EXOSC2, EXOSC6, EXOSC7, F10, FADD, FAM111A, FAM216B, FAM222B, FAM47C, FAM50A, FAM53B, FAM86B1, FAM9A, FARSA, FARSB, FAXDC2, FBL, FBXO47, FCGR1A, FCGR2A, FCHO2, FDX2, FGF4, FGG, FICD, FIP1L1, FLCN, FNTA, FNTB, FOXM1, FOXO3, FOXQ1, FPGS, FPR3, FSD1, FSHB, FTMT, FUT1, FZD4, GAB2, GABPA, GAPDH, GAST, GATAD1, GCN1, GEMIN5, GFRA2, GINS1, GINS3, GLIPR1L2, GMIP, GMPPB, GNA11, GNAT2, GNB3, GNL2, GNPTAB, GNRH1, GOLGA6L4, GPBP1L1, GPN1, GPN3, GPR162, GPR52, GPRC5D, GPSM3, GPX8, GRSF1, GSS, GSTA5, GSTCD, GSTT2, GTF2H5, GTPBP3, GUCA1A, H1-1, H2AC13, H2AC14, H2AC6, H2AZ1, H2AZ2, H2BC12, H2BC17, HAPSTR1, HAUS3, HAUS4, HAUS7, HAUS8, HCFC1, HCFC1R1, HCLS1, HEATR1, HECTD2, HGSNAT, HHEX, HINFP, HIVEP1, HLA-A, HLA-F, HMGN2, HNRNPAB, HNRNPC, HNRNPU, HOXA4, HOXB3, HOXC11, HSD17B13, HSPA5, HSPE1, HSPE1-MOB4, HYOU1, IARS1, IBA57, ICAM1, IDI1, IDNK, IFIT3, IFNA16, IFNA8, IFNGR2, IFTAP, IGFL2, IGHMBP2, IL17C, IL33, ILRUN, IMP4, IMPA1, INCENP, INO80C, INPP4B, INTS6, IRAK3, IRF2, ITGA2B, ITGB1, ITPR3, JAK1, JAK2, KANSL1, KANSL1L, KANSL2, KAT5, KATNA1, KCNC4, KCNH2, KCNK5, KCNMA1, KCNRG, KCTD20, KHDRBS1, KHNYN, KIF11, KIF12, KIF1B, KIF20B, KIF23, KISS1, KLF2, KLRG1, KPNA1, KPNB1, KRT37, KRT6C, KRTAP19-6, KRTAP23-1, KRTAP24-1, KRTAP5-1, KRTCAP2, LAD1, LAIR1, LAMB1, LAMTOR5, LANCL3, LARP1, LARS1, LBR, LCE1A, LDLRAD3, LEF1, LEKR1, LILRA1, LILRA3, LILRB5, LIMA1, LIMD1, LINGO3, LMBR1L, LMLN, LONP1, LRFN3, LRR1, LRRCC1, LRRTM4, LRTM2, LSM11, LSM2, LSM5, LTK, LUC7L, LUZP4, LY6G6C, LYPD1, LYRM1, LYRM9, MACO1, MAD2L1, MADCAM1, MAGEC3, MAJIN, MAP3K5, MAP4K2, MAP7D3, MAPK8, MAPK8IP3, MAS1L, MAT2B, MAU2, MBTPS2, MCCD1, MCM10, MCM2, MED12, MED13L, MED14, MED16, MED17, MED19, MED22, MED23, MED24, MED25, MED30, METTL14, MFAP1, MGST3, MICAL2, MIPOL1, MITF, MLANA, MLEC, MLF1, MLYCD, MMP14, MMP26, MPG, MPLKIP, MRPL14, MRPL27, MRTO4, MS4A3, MSN, MSRB1, MT1B, MT1G, MUC1, MYBL2, MYC, MYF6, MYH1, MYH9, MYL5, MYO1B, MZT1, NAA30, NANS, NAPB, NAPG, NAT14, NBPF11, NBPF9, NCAPG, NCBP1, NCBP2, NCKAP1, NDOR1, NDUFA8, NDUFAF5, NEK2, NELFB, NELFCD, NELFE, NEXMIF, NFIC, NFYB, NFYC, NHLRC2, NHLRC3, NHLRC4, NID2, NIFK, NIP7, NIPBL, NKX6-3, NLGN3, NMD3, NME1, NME1-NME2, NMT1, NOP53, NOP56, NOP58, NOTCH4, NPAS4, NPM1, NR2C1, NR2F6, NR4A3, NRF1, NSF, NSL1, NSUN6, NTNG1, NUDT1, NUDT10, NUDT21, NUDT5, NUDT8, NUP54, NUP93, NXT1, OBSCN, OCLN, ODAD3, ODC1, OIP5, OPCML, OPRPN, OR10G8, OR10H3, OR1J1, OR2A12, OR2J2, OR2T3, OR2T35, OR51I1, OR51Q1, OR52I2, OR5A2, OR5AR1, OR5C1, OR6B3, OR7A17, ORM1, OS9, OSBPL10, OTC, OTOA, OTUD6A, OTX2, PAGE2, PAICS, PAM16, PAN2, PARD3, PARD6A, PCDHB7, PCNA, PDCD10, PDHA2, PDK1, PDPN, PDPR, PEF1, PELO, PES1, PGD, PHAX, PHB2, PHF1, PHF5A, PHLDA2, PICALM, PIGB, PKD2, PLA2G4B, PLAC8, PLAC8L1, PLCB4, PLD3, PLEKHG4B, PLIN1, PLK1, PMAIP1, PMPCA, PODN, POLE, POLE2, POLR1F, POLR2C, POLR2D, POLR2E, POLR2I, POLR2K, POLR2L, POLR3A, POLR3F, POLR3H, POMP, POP5, PORCN, POU1F1, POU2F1, PPARD, PPIL2, PPIP5K2, PPP1CB, PPP1R10, PPP1R2, PPP1R8, PPP2CA, PPP2R3A, PPP4C, PPP4R1, PPWD1, PRAP1, PRDX1, PRELID1, PREX1, PRG2, PRIM1, PRMT2, PRMT5, PROM2, PRPF19, PRPF38B, PRPF4, PRPF40A, PRSS23, PRSS36, PRTN3, PSMA3, PSMA5, PSMA6, PSMA7, PSMB2, PSMB3, PSMB4, PSMB5, PSMB7, PSMC2, PSMC4, PSMC6, PSMD14, PSMD7, PSMG4, PSORS1C1, PSTPIP2, PTBP3, PTF1A, PTGER1, PTK7, PTMA, PTPMT1, PTPN18, PTPRCAP, PTPRK, PTPRQ, PTX3, PUF60, QKI, QPRT, RAB11FIP4, RAB21, RAB41, RAB44, RAB5A, RACK1, RAD1, RAD21, RAD52, RAET1L, RAG2, RALGDS, RAN, RANGAP1, RARG, RASL11A, RBBP5, RBBP8, RBIS, RBM14-RBM4, RBM17, RBM18, RBM22, RBM25, RBM42, RBMX, RC3H1, RECQL4, RELN, RFK, RFPL4B, RFT1, RFX8, RGP1, RGS14, RHBDD3, RHEBL1, RIGI, RIOK2, RIPK1, RIPPLY1, RMP64, RNF135, RNF146, RNF20, RNF220, RNF39, RNLS, RNPS1, RO60, ROM1, RORC, RPA2, RPA3, RPAP2, RPL10, RPL10A, RPL12, RPL13, RPL13A, RPL15, RPL18, RPL18A, RPL19, RPL21, RPL22L1, RPL23, RPL23A, RPL24, RPL3, RPL30, RPL32, RPL34, RPL35A, RPL36, RPL36A, RPL37A, RPL38, RPL4, RPL6, RPL7, RPL7A, RPL7L1, RPL8, RPL9, RPLP0, RPLP1, RPP21, RPP25L, RPP38, RPRD2, RPS10, RPS11, RPS12, RPS13, RPS15A, RPS16, RPS18, RPS19, RPS2, RPS20, RPS23, RPS24, RPS25, RPS26, RPS27, RPS28, RPS29, RPS3A, RPS4X, RPS8, RPS9, RPSA, RPTOR, RRAGA, RRM1, RRM2, RRP12, RRP36, RRP9, RRS1, RSL24D1, RTF1, RUNX1T1, RUSF1, RUVBL1, S100G, SACM1L, SAMD15, SAMD4B, SART3, SBK2, SCAMP2, SCD, SCMH1, SDHA, SEC11A, SEC11C, SEC61A1, SELENOT, SEMA3C, SEMA6B, SETD6, SETD9, SF1, SF3B1, SF3B4, SFPQ, SFTPA2, SGCD, SGMS1, SGSH, SH2D7, SHISA4, SHLD1, SHOC2, SIGLEC7, SIGMAR1, SINHCAF, SIRT3, SKA3, SLBP, SLC16A7, SLC19A1, SLC1A5, SLC1A7, SLC23A3, SLC24A4, SLC25A51, SLC2A3, SLC35E3, SLC36A3, SLC44A4, SLC4A10, SLC4A1AP, SLC4A7, SLC5A9, SLC7A6OS, SLURP1, SLX4, SMARCA5, SMARCB1, SMC2, SMC3, SMC5, SMC6, SMG1, SMIM29, SMN2, SMOC2, SMPDL3A, SNRPD1, SNRPD2, SNRPD3, SNRPE, SNRPF, SNRPG, SOAT2, SOX10, SOX8, SP1, SPAG1, SPATA2, SPC24, SPCS2, SPDEF, SPDYE3, SPDYE5, SPOUT1, SPPL2C, SPRED1, SPRY4, SQLE, SQSTM1, SRI, SRL, SRP14, SRP19, SRP54, SRP9, SRPK1, SRPRA, SRSF2, SRSF3, SS18L2, ST18, ST8SIA6, STAM, STAP1, STAT1, STAT4, STK11IP, STK32A, STK38, STK40, STX12, STX17, STXBP1, STXBP3, STYXL1, SUGP2, SULT1A1, SULT1A3, SULT1E1, SUPT16H, SUPT4H1, SUPT5H, SUPT6H, SV2B, SYMPK, SYTL2, SYVN1, TAF1, TAF11, TAF1L, TAF3, TAF5, TAF7, TAF8, TANC2, TAOK2, TAP1, TAP2, TAPBP, TAPBPL, TARS1, TASOR2, TBC1D15, TBC1D23, TBCA, TBP, TBXAS1, TCAF1, TCEAL7, TCEANC, TCF24, TCHHL1, TCP1, TDRD3, TEK, TESC, TET3, TEX30, TEX35, TFRC, TGFA, TGFB2, TGIF2LX, THOC3, TIMM13, TIMP1, TINF2, TJAP1, TLE4, TLK1, TLR10, TLR5, TM2D1, TM4SF1, TMC3, TMCO4, TMED5, TMEM119, TMEM134, TMEM14C, TMEM150C, TMEM151A, TMEM209, TMEM230, TMEM236, TMEM39A, TMEM50A, TMEM74, TMEM8B, TMSB10, TNFSF9, TNIK, TNRC6B, TOMM20, TOMM6, TONSL, TOP2A, TOPAZ1, TOR1AIP1, TP53RK, TP53TG5, TPD52L2, TPO, TPRN, TPST2, TPTE, TRAF1, TRAF5, TRAIP, TRAK1, TRAPPC1, TRAPPC11, TRAPPC4, TRIM23, TRIM4, TRMT112, TSEN54, TSG101, TSLIG3B, TSNARE1, TSPAN12, TSPAN13, TSPAN19, TSR1, TSTD2, TTC1, TTC8, TTF2, TTPAL, TUBA1C, TUBB2B, TUBE1, TUBGCP4, TUBGCP6, TULP1, TWF1, TXNL4A, U2AF1, U2SURP, UBA1, UBA2, UBA52, UBE2K, UBL5, UBN2, UBR4, UBTD1, UCKL1, UFD1, UGT8, UNC5CL, UNC79, UNG, UPF1, UPP2, UQCC2, URB1, URI1, USP10, USP31, USP4, UVSSA, UXS1, VCP, VGF, VHL, VN1R1, VPS25, VPS26C, VPS37D, VPS8, VTN, WAC, WASHC1, WASHC3, WDR33, WDR4, WDR70, WDR74, WDR75, WNT5B, WWC2, WWTR1, XRCC4, XRCC6, XYLB, YARS1, YY1, ZBED11, ZBED4, ZBED8, ZBTB9, ZC3H12C, ZC3H7B, ZC3H8, ZCCHC10, ZCCHC9, ZDHHC8, ZFHX3, ZFP2, ZFP42, ZFR, ZFYVE28, ZKSCAN2, ZNF106, ZNF124, ZNF146, ZNF154, ZNF222, ZNF229, ZNF253, ZNF280C, ZNF415, ZNF430, ZNF433, ZNF461, ZNF519, ZNF552, ZNF561, ZNF566, ZNF573, ZNF613, ZNF619, ZNF689, ZNF716, ZNF728, ZNF770, ZNF846, ZNF850, ZPR1, ZSCAN18, ZXDA
